Gene lists read by software from the paper's tables and supplementary files (Rummagene). Names were converted to human gene symbols, whatever the organism studied; row order is not kept.

Genes (17): PSMD1, RPS13, RPS15, RPS16, RPS17, RPS18, RPS19, RPS20, RPS21, RPS23, RPS24, RPS25, RPS26, RPS27, RPS28, RPS29, RPS5
Column: 10434_2025_18138_MOESM2_ESM.docx-0-Supplementary_Table_2_Search_strategy_and_results_for_CINAHL_database

Paper: PMC12765750
